Gene lists read by software from the paper's tables and supplementary files (Rummagene). Names were converted to human gene symbols, whatever the organism studied; row order is not kept.

Genes (569): TSPAN16 PTPN13 ZCWPW2 APOLD1 PAAF1 POLA2 NIM1K THSD4 PRAF2 COA4 MED12 MAPRE1 PPM1G GHR EEF1A1 TAF1 SPTBN2 CCS P2RY1 TMEM192 TLK2 SCFD2 DPAGT1 DNAJB13 SPATA13 AZI2 RNASEH2B REG3G SUPT7L APAF1 ZDHHC24 MYO9A RPS21 DSG4 VMA21 HSD17B11 TMSB10 CST6 HNRNPA2B1 CFAP43 USP53 PPME1 STRADA RPL5 ATP5MG YIPF6 SAP18 ITGB1BP2 KLHL8 PCSK1N TEX2 SH3PXD2A KIF4A BTRC CDC42EP2 GPRC5A RBM4B CD3G FGF10 FATE1 LATS2 PHLDB1 GCNA PPP1CA EFEMP2 NALF2 GPRC5D SYT12 ZNF558 SSH3 PJA1 GAPDH SLC68A1 ERN1 ZNF185 PRICKLE3 RPL21 CCDC47 SREK1IP1 POLG2 NNT UCP2 GPN1 CD79B B4GALT6 POLL MRC2 ZIC4 WFS1 SART1 EML4 PRKCSH GAREM1 WAS SRSF10 SYP CNN1 TMEM151A RPL12 PDCD11 IFT172 SLC7A3 RNF138 CRYL1 EFNB1 MRPL48 CAPG SUV39H1 PLPPR2 CWC27 BGN CHIC2 ABCG4 CNIH2 GPKOW MPZL3 KDR FBXW4 POLD4 GH1 PDCL2 GJB1 MAP9 LNX1 NPAS4 UPK2 OTUD6A LRRTM4 BBS4 RNF180 GRK2 DMRTC2 CCL28 DEGS1 PPP1CB RASL11B HYOU1 EDA CETN2 CDKN1B PC ANKS1B DPF2 KCND1 BANF1 RPL10 ZFYVE1 ZNF512 TSGA10IP PIM2 PNPLA6 SKA3 FXYD6 CREBL2 CYP17A1 ELL2 TMPRSS4 KRTCAP3 PLSCR2 PPP2R2C PLOD2 HDAC6 SFXN2 VAMP5 CMC1 WDR13 CALHM2 HEBP1 SGCG MIPEP SLC29A2 ACP5 HSPA4 PEX11G CALHM3 ICAM2 DGKB MAGIX FTSJ3 FCHSD2 USP2 ANP32B LIMD2 RNF26 MBD3L3 RAB1B MRPL11 XPO4 TANC2 PDZD11 SFTPB MTMR6 CEP95 VPS11 RAB3D RGL3 ERAS KMT2A DSG1 RPL7 MAD2L1 EIF1AD TMEM165 AWAT2 PLSCR5 POLR1A WDR45 STK24 ZNF513 RELA HEXA ARL3 ATP5MK USP39 DSCAML1 P2RY6 UBE4A ARIH1 FOSL2 TOGARAM2 RBMS3 SNRPB2 DCAF7 GRIPAP1 SLC35A2 NT5C2 PACS1 ELOVL3 MARCHF10 FGF8 KAT5 IPO5 CXCR5 LDB1 DGKK MICU2 C2CD3 MBNL1 YIF1A CUEDC2 SLC4A7 DOCK6 BBS1 TMPRSS13 USP46 RBM14 SHROOM4 SF3B2 RPS29 PITX3 NR2E3 BRMS1 SLC15A1 CCDC87 IMMT KIR3DL1 ZBTB35 NEO1 LTBP3 RELT ACTN3 ARHGEF17 NUCLEOLIN INA INSR TREH MAP3K11 FOXO4 CCDC121 SCN4B ADPGK ETV1 CELF6 SH2D6 CATSPER1 UCP3 EHBP1L1 DMP1 DDX42 BACE1 IFT46 KCNH6 RETSAT C2CD2L FRMD8 RPL35A SNX12 TRAPPC8 EEF1G EMP1 SLK WDR43 FARP1 SLC10A6 SENP8 VAMP8 PDE5A NONO BRCA2 CD3D DDX47 ZDHHC20 HTR1A DSG2 EOMES CPE FIBP NOLC1 KLHL2 SHISAL2B IGBP1 PDGFRA CD3E XAB2 MYOZ2 KCNK7 GABRQ TRMT61B HSD17B13 PCNX3 BCL9L TIGD3 DSC1 RNASEH2C PQBP1 BABAM2 ZNF358 RGS7BP KLHL14 CNNM2 NEURL1 MAT2A TMEM205 TMEM25 ZNF322 EIF2B4 PARP6 DDX6 CEP164 PDZRN4 SLC4A1AP FOXP1 KIT OPHN1 SLC25A3 CAMSAP3 GABRA3 TTR SYVN1 OGA IL17D WDFY3 ANGPTL8 CCDC152 LALBA FOXP3 JAML PLP2 ELOF1 FRY NLGN3 AEN KANK2 FBXL15 CXCR3 PLEKHB1 MSMO1 ZNF275 GRIP1 RPS6 ARHGEF18 TMPO TFE3 MPV17 DDX5 SUFU DOCK10 MCAM RHOG ADAMTS6 DGAT2L6 MAP3K3 CD248 PIK3C3 MAN2B2 DNAH6 CAPN1 DPP3 NECTIN1 SCN4A OGT PTCD3 IRAK3 DLG3 HPS6 HMGCS1 CCNB3 DSC3 GRAMD2A PLB1 FOSL1 DPCD ATG16L2 MCOLN1 PDLIM7 MRPL33 N4BP2L2 H2AX CLCN5 AS3MT RHOD EEF1AKMT1 OR8S1 TAF5 SUMO2 TACO1 SLC25A45 MPZL2 CCDC22 TMEM150A MEP1B N4BP2L1 RAP2A TREX2 CENPO COL17A1 ARAP1 GYPC TRIM54 TEX11 FAM168A CALHM1 RAB6A MFRP ICAM5 PPRC1 RPL36 FAM89B GPR19 CYB561 SPARCL1 TMEFF2 PELI3 NYAP2 CCDC85B RNFT1 NDUFA5 OVOL1 HELB SMURF2 UCN IFT88 PECAM1 STN1 MILR1 IKBIP ODAD3 RCE1 DSC2 RPS25 SCN2B FGF9 MITF GABRE PCGF6 TRAPPC4 RIN1 TRUB2 DRC12 RXFP2 ARR3 NUDT9 WBP1L NFKB2 CYRIA PDS5B SFR1 FNDC4 PPP1R3F RBKS GBF1 RBM3 TNFRSF19 SLITRK2 CRMP1 ARCN1 RNF181 CLCF1 ELAVL3 TCF7L1 KDM2A TLL1 CACNA1F MUS81 CENATAC SACS TMA7 STARD8 ZNF653 ECSIT AKAP4 UBE2D3 AFF1 HMBS ST3GAL5 NSDHL TIMM17B PSD IL2RG SRD5A3 NUP58 ZNRD2 USP27X MAGEA10 NRBP1 TBC1D25 ZMYM3 KCMF1 AP5B1 C1QTNF9 PCP2 FABP2 SMARCD2 ZAR1L SLC37A4 DNAJC5G SCYL1 AWAT1 PCSK7 OAT MTHFD2 DRAP1 COX7C GSX2 MBNL2 PRRG3 NPY2R RAP2B SELENOP NLRX1 CBL PSMC5 GGCX GTF3C2 ZIC1 FAM234B OXGR1 RNF125 ELMOD3 PGM2L1 P2RY4 ACTR1A CLOCK HAUS7 FIP1L1 CYCS TTC36 GSG1 CNGA2 SNX17 RNF214 ACE GLIS2 IL10RA SPATA18 CTSF ATP8A2 CTSW THY1
Column: pone.0065942.s006.xls-Sheet1-Unnamed_3
Caption: unique known genes, including 507 from autosomal DGRs and 101 from X chromosome DSRs (**Table S2**)  List of ovine positional candidate genes based on the predicted protein coding genes from DSRs between Suffolk and Rambouillet.(XLS)  Click here for additional data file

Genes (15): ADAM23 PCDHB4 LOXL3 CLCA1 XK TDRD7 ME3 IL23R BATF2 RIMS2 COL4A4 GOLIM4 TUBGCP3 CNTNAP5 KCTD14
Column: pone.0065942.pdf-1-Unnamed_10

Genes (465): FOXN2 GOSR1 DND1 DDAH1 SLC4A5 SERPINI2 ACADL RAB20 CATSPER1 COL4A2 ZPBP2 FAU TFAP2A CLCA4 WNT8A FASTKD2 DPF2 CCL1 KAT5 TAF15 CALM1 RPL10A FRMPD1 FNDC8 FAM89B MAP3K11 CAPN1 SLC25A45 PKD2L2 RPRML RPS12 GEMIN4 ZDBF2 PCDHGA11 LMLN SLC25A32 CPS1 PCDHB12 TFRC TLCD3A IRS1 BCL2L1 RPL7 PCDHB13 HARS2 AP5B1 HEMGN SLC4A9 TIMM22 PURA CCL3L1 SNX15 SLFN14 PICALM SMARCA1 RDH12 POLA2 DQX1 COL4A4 DUSP11 HDAC3 MAP3K14 PCDHAC2 PIKFYVE PSMD3 ZNF830 HBEGF TIGD3 FYTTD1 DIAPH1 PCDHGB4 PCDHB7 RPE RUBCN ALMS1 LRP12 SART1 MYCT1 MUS81 MMP28 CDC25C HMGB3 ANKRD26 NDUFS1 RANBP9 MYOT RPL7A CLNS1A CCL2 PARD3B FOSL1 CCN1 EFEMP2 ELOC ZFP62 MIER1 STON1 BLMH CCDC142 NPAS3 SCYL1 GABBR2 PTH2R DERA GSDMA KLHL3 TNK2 SAMD8 VPS53 TLX2 RPL17 TLK2 GFOD1 RPL13 LRCH3 FGF1 CRYGB TBC1D2 PCDHGA10 CDC42EP2 RHBDD1 DELE1 RNF14 FZD6 PAX5 DCSTAMP PIP4K2A TRIM7 TMEM132E GOLIM4 SAC3D1 HIVEP1 NRP2 LHCGR IGFBPL1 PCDHB4 IKZF3 ME3 PCDHGA6 RAPGEFL1 SYNE1 DNAH6 DRC9 GRHPR ZNF503 ACTG2 HEATR6 SYDE2 RNASEH2C CMKLR2 IL12RB2 ANKS6 NEDD9 ZNHIT2 WFDC3 PCDHA2 ZNF496 TRIM52 VIP OVOL1 BTNL9 MRPL53 LMO4 DAB1 EGR1 AKAP6 NLE1 CRHR1 OR2L2 DOK1 TMEM170B BCL10 MRM3 HEXIM1 ZNHIT6 GAB2 CXXC5 AUP1 DOC2B SLC35A4 FBXO5 NRG2 PRKAA2 ALG8 COL24A1 SH3GLB1 RPL5 SLC35D2 PCDHGB2 ZFPL1 INTS4 IK CCL16 TMSB10 DCAKD NSRP1 RSF1 SLFN13 ZNRD2 GALNT12 EIF1AD ALDH1B1 RELA PACS1 WNT9B INO80D DGUOK FIBP NCBP1 SLFN12 RDM1 CCT6B DNAL1 TET3 CCL11 KCTD21 HEXIM2 PCDHA11 HTRA2 FBXO11 CORO2A THRA KCNK12 CCDC81 IQCJ OSBPL11 ASIC2 HS2ST1 MDH1B SERPINI1 ZFPM2 BRD8 KDM3B FOXE1 GNPDA1 COL4A3 PCDHGA5 GLOD4 CCL3 GAS2L2 C8A INO80B CDC23 COMTD1 CTHRC1 EHBP1L1 ING1 LIG3 TSTD2 GCM2 RNF130 FCHSD1 DUSP29 SCAMP2 ARAP3 FRMD8 LTBP3 THRSP MSL1 GCNT2 RPSA PCDH1 UNC80 TENM4 ACSS3 NAXD CPD TMCO6 COL15A1 NANS MAPT PFDN1 GOSR2 MAP2 ODF2L EGLN3 ZBTB5 GSDMB LYZL6 ACBD4 ETF1 NXN PCDHB6 MSRB2 MOGS KCNK7 PPFIA2 NLRP3 EFCAB3 PCDHGA3 CCL8 VPS51 WDR54 MTHFD2 MOB1A TRARG1 RFFL ZCCHC7 ANKHD1 EDN1 CLCA1 WDR49 KLF7 CTSW LOXL3 XPA CASC3 TUBA1C DCTN1 TMEM14C PCDHB1 MSH2 BOLA3 RELL2 WDR55 AP2B1 SYTL2 KAT6B PCDHGA4 HLA-A CDCA5 LBX2 FAM13B SLC25A2 ARHGEF7 PAK1IP1 RASL10B PTP4A1 EED PACRG NDUFC2 IL23R RIMS2 TRIM58 SNX4 MGAT1 ZNF148 SRA1 AQP11 PCDH12 PCDHGA12 CCL4 TSGA10IP SLC12A8 RACK1 HNRNPA2B1 TBC1D7 NAP1L1 TPRKB ANP32B OCRL SIRT5 SPRY4 NARS2 TRIM41 PPP1R21 ADAM23 NOL7 VDAC2 LANCL1 POLR1E PLPP3 DCAF13 PCDHB14 CD14 MED24 SLC6A4 PEX12 MSH6 MRPL49 WNT3 CNTNAP5 FTL ZBBX LRRC37A2 ORMDL3 CST6 ARF4 CPO FBXO10 TOMM5 KIF20A FMNL2 TAF7 DRAP1 BANF1 KCTD14 PCDHA13 IDH1 CCDC83 GTF2A1L TM7SF2 TMEM132B OR2G6 NSF SUCLG1 RPL35A PCNX3 MYL4 EEF1B2 DCAF10 MAK RPL6 PHACTR1 EFCAB5 CCL14 NDFIP1 DNAI4 PCDHB16 KANSL1 DPYS AP3M1 SYCP2L SYVN1 PLCD3 TDRD7 ELOVL2 ABR TUBGCP3 ARHGAP27 CLCA2 PLEKHM3 EXOSC3 ITGB3 HEG1 PCDHGC5 CARS2 SLC25A51 RARA VCL CDC27 NME5 ANKRD10 CCDC85B UNC45B RTKN ARMC3 RPS25 USP35 SHB NDUFA2 C1QL1 PCDHB5 NAALADL1 PCDHB15 MSL3 RAD51D SELENOF CRYGA ARL2 PSD2 PCGF1 GFRA3 REEP2 HARS1 SPPL2C ADK SF3B2 CDC6 TRMT10B EPCAM KIF18B C8B NMT1 APBB3
Column: pone.0065942.s009.xls-Sheet1-Unnamed_3
Caption: 526 unique genes, including 524 from autosomal DSRs and 2 from chromosome X DSRs (**Table S5**)  List of ovine positional candidate genes based on the predicted protein coding genes from DSRs among Rambouillet, Columbia, Polypay, and Targee.(XLS)  Click here for additional data file

Paper: PMC3677876
